Paper: PMC7859262
Source: Rummagene, which extracts columns of genes from supplementary tables. Genes are given as human symbols even where the study used another organism, and not in the table's order.

Column: Table_1.XLSX-TableS1-UCSC_RefGene_Name
Caption: were given in Table 1. The annotations of the 168 methylation probes of in **Supplementary Table 1**  The annotations of the 168 methylation features  Click here for additional data file
Genes (137): TNFAIP8, MEF2D, ANKRD33B, LRP5, IRAG1, CCN2, PIP5K1C, CDC42BPB, SYT2, GIMAP8, ALDH3B1, VPREB3, TRAPPC9, DPYSL2, TLE1, MUC1, ABCG1, KLRG1, SORL1, LYN, SIPA1, SLC2A5, TPM2, HLA-DPA1, FERMT3, DEPDC5, SBF2, SLC29A3, LUC7L2, NHSL1, IL1B, GALNT14, GPRC5C, PAQR7, SLC2A4RG, CTSZ, DOK3, NADK, FXYD7, FBXL4, ACTN1, GABBR1, UPP1, INPP5D, ATP10A, ZNF710, PFKFB3, NEK10, MEGF6, SPATC1, HLX, NFKBIE, HTRA3, WDFY4, EHD4, COL23A1, PUM1, B2M, SNX8, MYO10, RIN2, SNX29, CYTH4, PLD4, SEMA5B, SMTN, TNFRSF17, PAPLN, EHMT1, TXK, CD72, IL17RA, SLC38A10, UBASH3A, FAM107B, HDAC9, TRIM26, LRRK1, MAML2, TBC1D8, SIRPG, RIN1, PIK3CG, CD59, TSC22D4, KAZALD1, EMCN, ANK1, DNAH17, MAP3K5, ITGB5, ENG, AMBRA1, ST3GAL3, CD40, ARRDC2, CD247, WIPI2, ZNF296, MYO7A, ANKRD11, HLA-DPB1, WDTC1, ZBTB17, TTLL10, HLA-DMA, SH3TC1, CACNA1C, ABTB3, SORBS3, TGFB1I1, EIPR1, FGGY, DAPP1, PARP1, FCER2, SH3BP2, ALPK1, GRK5, IL1RN, GP9, UFM1, RARG, HDAC4, ADCY9, MAPT, SLC45A1, BTBD7, PRKCA, CD3E, F2RL3, RERE, CFAP251, DTNBP1, SEC14L1, LMO2, LTK
